Paper: PMC2443113
Gene lists read by software from the paper's tables and supplementary files (Rummagene). Names were converted to human gene symbols, whatever the organism studied; row order is not kept.

Column: 1479-5876-6-32.nxml--Gene_symbol
Caption: immune system. Interestingly, several pathways associated with immune function are involved (Table 6 and **7**)  List of genes involving in Immune functionPRKCB1ITGB2NFATC1PIK3CGVAV2TYROBPTNFRSF10BCR2IL1BIL6ITGB3CD14CSF1BTKNFKB2GSK3BINPP5DCDK4MAP3K14MS4A2PLA2G5C3PROS1F13A1CFH
Genes (25): CDK4, F13A1, INPP5D, VAV2, ITGB3, ITGB2, GSK3B, PIK3CG, PRKCB, CD14, CFH, IL6, BTK, NFATC1, PLA2G5, PROS1, IL1B, CSF1, TYROBP, C3, NFKB2, TNFRSF10B, MAP3K14, MS4A2, CR2
